Gene lists read by software from the paper's tables and supplementary files (Rummagene). Names were converted to human gene symbols, whatever the organism studied; row order is not kept.

Genes (34): ANP32A, BPTF, CASP14, CEP170, CUL5, ELOB, ELOC, FAM111B, GGCT, HNRNPR, KPNA1, LASP1, LGALS7, MRE11, MYCBP2, NUDC, NUMA1, PAPSS2, PIP, PSMC2, PSMC4, PSMC6, RAD50, RNF7, SQSTM1, SRSF3, THOC2, TRAF7, UBR5, USP15, USP34, USP7, USP8, ZNF638
Column: v1.xml-Table_1-Protein_gene_name

Genes (8): ANP32A, CEP170, CUL5, ELOC, MRE11, NBN, NUMA1, RAD50
Column: v1.xml-Table_3-Protein

Paper: PMC5337154
